Paper: PMC6070624
Source: Rummagene, which extracts columns of genes from supplementary tables. Genes are given as human symbols even where the study used another organism, and not in the table's order.

Column: fpsyt-09-00327.nxml--Genetic_variant
Caption: of DRD1, DRD2, DRD3, FKBP5, GFRA2, HTR3A, and NTRK2 (43, 88–91, 119) (see Table **10**)  Significant findings for haplotypesDRD1DRD2DRD3FKBP5GFRA2HTR3ANTRK2
Genes (30): DTNBP1, HTR5A, GPX1, HTR6, DRD1, TNF, HTR2A, GRIN1, COMT, DRD3, HRH1, DRD4, ITIH3, SLC6A3, BDNF, APOE, CYP2D6, NTSR1, OXT, GFRA1, ABCB1, GNB3, HTR2C, ADRA2A, HTR3A, DRD2, ADRA1A, GRIN2B, FKBP5, NRXN1

Column: fpsyt-09-00327.nxml--Unnamed_0
Caption: of DRD1, DRD2, DRD3, FKBP5, GFRA2, HTR3A, and NTRK2 (43, 88–91, 119) (see Table **10**)  Significant findings for haplotypesDRD1DRD2DRD3FKBP5GFRA2HTR3ANTRK2
Genes (66): AGBL1, AKT1, HTR3A, SLC1A1, ABCB1, DRD5, FKBP5, ADRA2A, APOE, GFRA1, HTR1A, SOD2, NOTCH4, TNF, GFRA2, DRD3, SLC6A2, PLAA, SHISA9, CYP3A5, CYP2D6, OXT, GRM3, RELN, GFRA4, GRIN2A, HTR3B, TNIK, NRXN1, GRIN2B, HTR7, ADRA1A, DRD1, ANK3, HRH1, DRD4, CYP1A2, ANKK1, GRIN1, GSK3B, ITIH4, HTR2A, UGT1A3, HTR2C, BDNF, ACSM1, GFRA3, TCF4, CYP2C19, GPX1, GNB3, CYP3A7, HTR6, HRH2, ADRB3, COMT, NTRK2, DRD2, NR3C1, CYP3A43, SLC6A3, DTNBP1, CYP3A4, CYP2C9, OXTR, CHRM1

Column: fpsyt-09-00327.nxml--Gene
Caption: of DRD1, DRD2, DRD3, FKBP5, GFRA2, HTR3A, and NTRK2 (43, 88–91, 119) (see Table **10**)  Significant findings for haplotypesDRD1DRD2DRD3FKBP5GFRA2HTR3ANTRK2
Genes (7): DRD1, HTR3A, DRD2, NTRK2, DRD3, GFRA2, FKBP5
